Paper: PMC10533527
Gene lists read by software from the paper's tables and supplementary files (Rummagene). Names were converted to human gene symbols, whatever the organism studied; row order is not kept.

Column: 43856_2023_Article_361.nxml--Gene
Caption: damaging genetic variant in a gene related to “Abnormal Heart Morphology” was identified in **1**  Number of probands harboring a damaging variant in a syndromic CHD geneKMT2DNOTCH1ANKRD11MED12SHANK3SRCAPAFF4ARHGAP31ARID1AATN1DVL3CDK13CDK8CHD7CREBBPECE1EEDEFTUD2ELNEP300FANCBGLI3LZTR1MEIS2MYRFNADSYN1NF1NSD1OFD1PBX1POGZSMC1ASOS1TBX2TBX5
Genes (35): AFF4 ANKRD11 ARHGAP31 ARID1A ATN1 CDK13 CDK8 CHD7 CREBBP DVL3 ECE1 EED EFTUD2 ELN EP300 FANCB GLI3 KMT2D LZTR1 MED12 MEIS2 MYRF NADSYN1 NF1 NOTCH1 NSD1 OFD1 PBX1 POGZ SHANK3 SMC1A SOS1 SRCAP TBX2 TBX5
